Paper: PMC10643696
Gene lists read by software from the paper's tables and supplementary files (Rummagene). Names were converted to human gene symbols, whatever the organism studied; row order is not kept.

Column: 41598_2023_47014_MOESM1_ESM.docx-11-Gene_ID
Caption: Ratchathani Zoo using a combination of Illumina short-reads (92.94 × coverage) and PacBio long-reads (6**1**)  Supplementary Information
Genes (39): ANGEL1, APEX2, ARAP1, AZGP1, BAHCC1, CAPN13, CBARP, CCDC89, CD248, CEP55, CSTF3, CTU2, DDX11, DNAJB7, ERCC2, GABPB2, GPSM2, HPS1, IL12RB1, IQCB1, ITGAL, LBX1, LNX2, MICALL2, NR2E3, PIP5K1C, POLR1G, POPDC2, RBBP6, RIOK1, SRPRA, STARD3, SUN2, TEAD3, TMEM208, TTC21A, TWF1, USE1, ZNF395
